Paper: PMC4056181
Gene lists read by software from the paper's tables and supplementary files (Rummagene). Names were converted to human gene symbols, whatever the organism studied; row order is not kept.

Column: fgene-05-00179.nxml--Gene
Caption: not impact AUC, we present the ORs of two different studies (Lango et al., **2**)  Odds ratios of 18 single nucleotide polymorphisms in two prediction studies on type 2 diabetes and their corresponding values in the cited genome-wide association studiesADAM30/NOTCH2ADAMTS9CDC123CDKAL1CDKN2A/2BFTOHHEX-IDEIGF2BP2JAZF1KCNJ11PPARGSLC30A8TCF2TCF7L2THADATSPAN8/LGR5WFS1
Genes (13): ADAMTS9, IGF2BP2, FTO, CDC123, JAZF1, WFS1, SLC30A8, TCF7L2, CDKAL1, HNF1B, KCNJ11, THADA, PPARG
